Gene lists read by software from the paper's tables and supplementary files (Rummagene). Names were converted to human gene symbols, whatever the organism studied; row order is not kept.

Genes (5): DDIT3, GAPDH, HSPA5, IL1B, PPARA
Column: ECAM2022-1333545.nxml--Targets

Paper: PMC9345730
